Gene lists read by software from the paper's tables and supplementary files (Rummagene). Names were converted to human gene symbols, whatever the organism studied; row order is not kept.

Genes (5): KDM7A, MED1, KDM2A, KDM4A, KDM5B
Column: oncotarget-06-35710.nxml--Gene
Caption: Luciferase reporter contructs were generated containing the predicted miR**1**KDM2AKDM4AKDM5BKDM7AMED1

Paper: PMC4742136
